Paper: PMC6684153
Source: Rummagene, which extracts columns of genes from supplementary tables. Genes are given as human symbols even where the study used another organism, and not in the table's order.

Column: v1.xml-Table_VI-Unnamed_0
Genes (5): ACOD1, IFIT3, NRG1, NRG2, NRG3
